Gene lists read by software from the paper's tables and supplementary files (Rummagene). Names were converted to human gene symbols, whatever the organism studied; row order is not kept.

Genes (1299): CPNE5, FRMD4B, ARR3, DCUN1D4, IGLON5, ITPR1, TCF4, C2CD4C, ICAM3, MT1F, CCNT1, CARNS1, MED21, MT2A, POP1, RBM27, THRAP3, APOL3, ZNF444, DRAP1, GTF3C4, RYR1, CDKN2AIP, RTN4R, TPBGL, SGSH, VAT1L, PTPN5, KCNC1, ATP2A3, SRSF11, FCHSD1, MAX, LIMS3, PRDM2, TRIM44, C1GALT1C1, PLEKHD1, PAXIP1, ACE, RPRD2, MAF1, TRA2B, PIAS3, SLC2A13, SPIN3, ELK1, MYPN, NFYA, CRLF1, CFAP52, TMPO, BTBD17, GMEB2, C3orf80, MBD2, NRIP2, CA7, BRD9, IQSEC2, PENK, ZNF574, CD248, ZNF292, ALYREF, ZNF740, MEF2D, SF1, PLAAT3, RBM42, BCL11B, PLEKHA7, FAT2, COX17, NCOA6, PGAM2, ZNF385D, MCAM, BMPR1B, EID2, RBBP6, BCL7C, COL14A1, CFC1, NSUN6, ZNF521, RGSL1, KCNG1, CPM, CHN2, UGT8, TSSC4, POLDIP3, ZBTB18, COL7A1, SAP18, CALCRL, GIMAP6, ADSS1, ASIC4, F10, CCDC167, DNMT3A, RHBDD3, ZNF358, PDE10A, PHC2, BACC1, HAAO, ICAM5, ICOSLG, ZNF48, RIPOR2, PLS1, APOC1, HOMER3, BUD31, GRIA4, HRC, CEP76, DROSHA, UBTD2, SUGP1, PCDHGB7, IFNAR1, RFX5, PROM1, SLC1A6, RAB37, BOD1L1, TUFT1, NAT1, RTL1, FZD7, BMPER, SYT5, LUC7L3, GABBR2, IFFO2, WTAP, IRAK3, CPNE9, HLA-A, NRP1, COL4A6, C9orf40, ZC3H10, ZNF280D, PLIN5, SRSF2, SRSF1, CSTA, ASPN, MEF2A, GNG10, MSL1, DAZAP2, CHD1, SYT2, ACAN, ZNF638, MT-ATP6, IGF2BP2, DDR2, ASPA, NEUROD2, HSPB6, SUZ12, SUSD1, SLC6A3, SYT17, PRR18, CTDSPL, MYO1D, AHNAK2, PBX3, FOXP1, SEPHS1, APOBEC3G, BARHL1, YY1AP1, ACTB, ANKRD11, WIZ, JCAD, CAMK2A, SIN3A, HGSNAT, RBM15, KCTD16, ACP7, PCDH10, CBS, MRGPRF, GNAL, RAB11FIP3, GRIK5, SYNE2, FIP1L1, LEO1, SNRPA1, ZNF771, NHSL2, DAO, GRK3, TNFSF12, ZNF830, TIGD2, THAP12, TBL1XR1, CALB2, HIRA, PSD, CLCN5, ANKRD18A, PTGS2, ADA, GRIN2D, ECEL1, VSTM4, NCOA5, DPEP3, SLC35F4, CARD11, SAFB2, PYDC1, SLC24A3, ANKRD63, GRM5, TRPM4, MCM5, ARSG, GAD1, PLIN3, KLF13, TERF2, FLNC, ITGB1BP1, SVIL, ZC3HC1, CPAMD8, SPARC, ADH1B, DOK7, ST8SIA1, PPM1D, R3HCC1L, PNPLA7, RNF40, BEND6, GABPB1, METTL3, MDC1, SYTL4, CERS2, SPIN1, MAFK, ZC3H11A, HYKK, GPCPD1, HOMER1, NEUROD1, AKR1B10, UPP1, PIPOX, TSR3, PTPRT, ASPDH, EFNA1, SLC66A2, ZNF385B, MTSS1, RFNG, PDS5B, PGM5, MEPCE, FRMD3, PRPH, TMA16, FBXO40, CASP7, CNIH2, FHIP1B, CRACD, H3-3A, EXPH5, SF3B2, ZKSCAN1, ARSF, TCP11L2, CPEB1, HECTD2, ZC3H4, NWD2, NOAZFP, LMO7, NFIA, SNRPB2, RBFOX2, ENTPD3, LIN9, NELFCD, CDC42EP4, ALG3, SEMA6C, VMP1, SNW1, SLC35E2B, CLN6, TADA2A, FBXO28, EPB41L5, KCNS1, DMGDH, DOK3, NPTXR, CA8, PDE1B, PHIP, IFNAR2, ARHGEF25, KIAA1549L, FAM76A, GBP5, GPRIN3, CLIC1, CASQ2, CACNG8, SF3B5, GRIN2B, ING5, CHMP1B, IGSF9B, MGAT2, ANXA2, GRM1, PKNOX2, SDK2, ENO3, ACTN2, ANTXR2, STK17B, RCOR1, ZC3H6, RIMBP2, NOL4L, SLC47A2, MLLT1, ZBTB11, GABRA5, ATP11B, TIRAP, IFFO1, IL1RAPL2, ST8SIA5, BRD8, KIF26B, PIP5KL1, POLR2D, C19orf12, MPG, MPP3, SMDT1, SKI, ANKRD13B, JADE2, COL12A1, CFAP58, MICAL2, HPGDS, BCAS4, FGD3, MLIP, RBP7, MOSPD1, AFF4, LPAR1, CA9, KCNAB3, PDLIM1, PCDH1, DHX33, EWSR1, VPS72, SLC6A5, SREK1, TCTN2, ZCRB1, PHYKPL, CBX6, FA2H, SLC16A3, METRNL, INTS11, CTXN1, EFCAB11, HDAC2, SMC6, IRF2BPL, TCF12, HTATIP2, RNF130, ZHX3, PVALB, OGN, CBLB, RGS16, SCAF11, NUAK1, ZNF219, H1-4, ADARB1, PLEKHA3, SEMA4G, FAAP100, OLR1, PNCK, MYH11, KDM1A, ADGRB2, TNRC6A, ANKRD24, DNAJC14, PEX12, CDYL2, NFIX, PRRC2B, SPHKAP, PRDM10, DOK1, COL1A2, SHH, BRF1, EIF1AY, NR1D1, FBN1, ZFR2, KLHL18, SEL1L3, CCDC137, GCHFR, PYGM, CNDP1, LUC7L, DDC, ITGA2B, BANP, ZNF189, CHRDL1, SURF2, ILDR2, TMEM129, SRSF9, ING1, CABP1, CLIC6, MGAT4A, HAPLN4, ZNF207, SMPDL3B, RNF115, KCTD8, THOC2, L3MBTL2, ABTB1, ZC3H13, MORC2, EPS8L2, LIN37, PRICKLE2, PLIN1, CD44, SIPA1L3, PPP1R8, DOCK5, TRIM58, CHD7, MACROH2A1, SEZ6L, ARID2, USP3, CUX1, FBXW8, APOLD1, NFYC, SNAPC4, PWWP2A, ZMIZ1, GPR150, HIGD2A, INTS12, SLC30A3, LSM11, PPP1R1C, IRF2BP2, PNMA3, ZNF407, RNF125, POLR2H, TERF2IP, ARHGAP32, TH, PBRM1, BRD7, CGGBP1, SMARCD1, CDK7, SRSF10, STYX, PALM2AKAP2, WIF1, CHSY1, EAF1, VHL, CMSS1, SNAPC5, ARL6IP4, GRM2, CHI3L2, ZBTB43, OTUB2, CLASRP, ABRAXAS1, ITPKA, ZMYND8, SBSPON, DR1, MTUS1, CAMKV, DISP2, CHAT, TSEN54, EVI2B, SHISA6, HPS4, FLYWCH2, SFT2D3, FSIP1, ZNF787, CBX1, BHLHE41, LMNB1, ANP32E, PGGHG, BAIAP2L2, REX1BD, H1-10, BMAL1, CHD2, FIZ1, HMGB1, HOGA1, MVK, GPLD1, SLC22A15, CPLX4, ANKRD12, DHX58, SYT9, EPPK1, GMPR, BRD3, FOXJ2, TUBA3E, RING1, FYTTD1, CSGALNACT2, CHAMP1, FCHO1, JRKL, ZRANB2, FLYWCH1, FOXN3, DCAF1, RIN1, SNRNP48, LFNG, IGSF21, SEMA3C, CHADL, GCH1, DGKH, ARMCX5, CLGN, ABCA1, KLHL29, CEMIP, BGN, CTDSPL2, KNDC1, NOLC1, DPF3, HMGA1, AFMID, NFIC, CLOCK, MAST3, CCNL1, PTPRU, LINGO4, IL17RA, DGCR8, SYNM, ADCY5, ZBTB37, GMEB1, MBD3, DAW1, TMEM278, RAMP1, INO80C, CASP14, FOXG1, IFT57, PPP1R10, CERK, EN2, HDGFL3, PRTN3, KCNK9, MAZ, SYTL1, CLDN3, POGZ, PTMA, USP21, PPM1M, CYBRD1, SCGN, PPM1E, SUMO3, ING3, RNF2, CHD9, COL6A2, ABCA8, PRKRIP1, TNFAIP8, H1-5, NR4A2, OTOF, ABTB3, MED6, RASEF, KRT18, OCIAD2, RFX4, ARMC7, GPATCH1, SIPA1L2, FOLH1, ZNF768, RBM12, CDR2L, ERCC5, H1-3, LCAT, TRMT6, SHISA7, POLB, GPATCH8, H1-0, FAM162B, CHST2, BARHL2, UBE2S, PTGS1, CAPS, STRIP2, FAM163B, KANK4, BCL9L, LAMP5, CBLN1, ALS2, PARP16, GP5, MCM6, CPSF6, GFRA2, ZNF865, RAVER2, KDM2A, CREB1, RCAN3, GAD2, ZBTB14, IRF2BP1, TCEAL2, SLX4, CIZ1, LIN54, TSPAN7, MREG, CISD3, CXXC5, CD320, SCAF4, SYNGAP1, ATRX, BCL6, CHLSN, UNCX, BCLAF1, NAP1L2, PYGO2, MTCL1, RLIG1, SP110, SRSF5, ARHGAP24, FRMPD4, TNC, TIFA, MTA1, ZMYND11, PLAAT4, CA4, GFPT2, SP3, MAP7D2, ENAM, ST6GAL1, SYF2, FAM81A, CHTF8, SLC4A10, CA5B, MBD1, NR1D2, SRSF3, SIMC1, MOXD1, TFPT, CHIC1, LRCH1, SHISA8, TAF4, MCM7, GOLGA8A, ACIN1, IFI44, ARHGAP27, ANTKMT, NEFH, PAGR1, MYRIP, MEIS1, SLC2A12, PAM, EP300, SIRT6, TRRAP, CAMK2N1, IRS1, MICALL1, GDA, GRIN1, SBK1, KYNU, ANKRD65, CTNNA3, GABPA, KHDC4, VIRMA, PIGN, SLC15A4, HRH2, PDE5A, PLCXD3, SATB1, SAFB, WDR33, TMEFF2, RIOK2, CCND2, RNPS1, MTFR1, GFRA3, DUSP9, NCBP3, CBLN3, UQCC3, B4GALNT4, ZNF579, POLL, TMEM59, ANAPC13, PIANP, RASGRF2, SHANK1, ESPNL, GSE1, GRIA1, UBASH3B, ATP5MJ, GPT, DBP, COL26A1, GAL, SP2, ESRRA, DESI2, MCM3, WNT5B, LHFPL4, DAGLA, SHANK3, LRRC38, BRD4, ZNF22, KMT2A, RGMA, RAD21, MTERF2, ABCC3, MAB21L1, LDB3, TINF2, NRF1, TRA2A, SKA2, ST18, CIC, SEMA3E, MSL3, SHKBP1, BCL9, DPF1, SLC35G2, PKP2, SDC3, PXDC1, RORB, ARHGAP29, TGFB2, KCNH3, RAD9A, RADIL, HMGN4, COCH, PDE2A, PLXDC1, BMI1, ITGA2, DDX31, SORD, SETD2, MET, CAV2, AGO4, C3orf18, KDM2B, DEK, UIMC1, SMARCA2, NVL, H2AC21, NAB1, RANBP17, SBNO1, MDGA1, SAP30, SMARCB1, ACTG1, AHCTF1, RORA, TMEM198, GPD1, DLGAP3, EPC2, HDGF, DLGAP2, ADGRB3, ALDH1L2, NTNG1, OBI1, CNTN3, UTP25, RPP38, FEN1, INO80B, KIAA1549, RASGRP1, SHC3, IL4I1, C5orf24, H1-2, TTF2, RBM26, TOE1, PCDHGB1, STAG1, ATN1, DMBT1, ZNF143, OGFOD3, LIPG, SLC66A3, LSM14B, KLHL14, TIAM1, NABP2, KCND2, VANGL1, GYG2, ZFP91, KANSL1, DFFB, DCBLD1, NFIB, CFAP36, TTLL1, YPEL2, BICRA, DAPK1, UST, SCAF1, ADCYAP1, SPCS1, NOVA1, PDZK1, RECQL5, RP9, COL1A1, TMEM14C, FABP7, SLC4A1AP, CDH22, MBTD1, RNF6, CDKL5, OLFM1, TOMM34, SDHAF3, SMNDC1, EPC1, TAF3, FBLN7, SLC19A1, SLC6A7, ARID1B, PHACTR1, CHD8, MEIS2, PAX6, PLEKHH3, PCBP3, PRICKLE1, FAM169A, ANAPC10, ZNF668, SLC43A2, LSM14A, EBF1, MACROH2A2, PSEN2, KLF12, HHIP, NR2C2, SLC1A5, KIAA1614, PRG4, LRRC7, TMEM219, SP4, NECAB2, TPBG, NFRKB, UBR5, LZTS1, PHLDA3, ENPP6, TBR1, PRPF38B, ANKRD13C, PNISR, NFATC2IP, DEGS2, TSPAN5, UBOX5, CHRNA2, MORF4L2, RPH3A, CRABP1, FGF14, PLEKHB1, PPP2CB, TMEM50B, CPXM2, MYO5C, PELI2, CDYL, PRPF3, FHL5, MRGBP, THUMPD1, HMG20A, MFAP4, CACNA1A, NSD2, NT5DC3, RNF216, ARHGEF33, WIPF3, PAQR6, DGKB, SV2C, PHRF1, HTATSF1, MSRB1, METTL25, CEMIP2, TASOR2, CEP192, ERCC6, NOS1AP, ZBTB21, KIF7, ZCCHC24, OLFML1, MORC3, PDZD2, MGARP, TREML1, ZBTB4, CYP27C1, RFTN1, SON, SNRNP35, SYT10, SLC35D3, APLNR, TRIR, NPNT, RRAGB, WBP11, BTG1, PLIN4, ELN, GGNBP2, GPRC5C, TRIM67, ZNF672, PCIF1, PLCD3, SF3B1, H3-7, BBOX1, PPP1R1B, DYSF, ALKBH5, WDR5, DHX40, ENTPD2, ACHE, SIN3B, GPR88, MYO1E, DBH, GABRA6, TERF1, LYN, EGFL7, PHYHD1, SENP1, TMEM229A, TSPO, NGEF, LGALS7, TRPM3, RBM33, GLDN, RBM38, SYNPO, PPP1R1A, IGFBP3, ESRRG, ECHDC2, ZBTB35, WAC, NPTX1, PSIP1, ARHGEF16, CREBBP, SLC32A1, HTR2A, RSBN1, DMAP1, KLK6, GPR176, GATAD2B, LHX1, NRP2, SLC27A6, NR3C1, EPB41, RBM10, ZIC1, CNGA3, SHANK2, CYP1B1, FTO, NOM1, LMNB2, MYT1, C9orf78, GREM1, RASGEF1C, SLC67A1, TSLIG3B, LZTS3, CDH15, CWC25, USP53, EP400, VXN, DHRS3, FAT4, DNMT1, GPRIN1, NUP153, NWD1, ZBTB7A, MYL3, MECP2, TRIM72, TAF13, AKAP8, BSN, NRXN1, AGMAT, KCNH7, TUBB2B, LYVE1, HS6ST2, RNASEH2A, SIGLEC8, SLTM, STON1, ZFAND2B, RCOR3, POT1, TRMT9B, KIF5A, SEMA3B, SNRPE, FKBP7, SF3B4, TMEM145, ZNF536, ACOT4, GPR161, CCDC88C, TOPBP1, NUDT21, FGD6, TOP1, ZIC2, ENPP2, MED23, PCNX1, KPRP, ZFP36L2, MRTFB, ALOX5AP, PNN, RPS19BP1, SERPINA7, JADE1, ARVCF, HLTF, TNK1, SYCE1, SGF29, ABTB2, CFDP1, PIP, CCSER1, PLCB4, MT1H, SSNA1, MYBPC1, GLYATL1, CADPS2, FCGR3A, THBS2, WDR83, ITGB3, TESPA1, TMEM163, CPSF7, BICRAL, RDH10, CACNG3, LGR5, C11orf98, CRACDL, SLC14A1, SLC6A11, FUS, CDK12, PMP2, HCN4, MBIP, FBLL1, LRWD1, PAN3, C1GALT1, SLC38A1, NSA2, SENP7, CHST9, MDK, KAT5, TMEM201, KBTBD7, CLEC2L, CREBRF, RPL36A, TMEM74, ISG15, EDRF1, ASAH2, LIPA, CHERP, FOSB, GRIA2, HPCAL1, ADCY2, SLC17A7, RELN, PHF2, TES, PRR35, SRRM1, PDCD7, EPHB6, MYO1B, EVPL, MYEF2, SLC10A4, PCF11, RFXAP, ZIC4, PANK3, NEXN, NFKBIL1, CDH6, CCDC82, PTPN21, GRIN2C, DGKK, HRH3, BRPF3, GRIA3, PTK2B, RNF20, GTF2A1, DIAPH2, ATF2, BRD1, RIOX2, COX7A1, DPT, CPB2, NCBP2, INSYN2B, ZNF512, DUSP26, CHTOP, CNN1, NRXN2, CALB1, PNOC, CENPB, SHBG, SALL2, MPP1, KMT2C, ZC3H14, FBXL3, PLD1, AFAP1L2, GRID2, DIPK1A, DRD2, ZSWIM9, ZEB1, DLGAP1, GALNT14, CDKN1B, ZNF362, ZBTB38, ZFC3H1, LIMA1, API5, PHF3, SF3A2
Column: EMBJ-42-e114665-s001.xlsx-BrainRegionEnrichment-Gene_names
Caption: regions (ANOVA, followed by pairwise T‐tests for multiple comparisons of independent brain regions) (Dataset **EV1**)  Dataset EV1  Click here for additional data file

Paper: PMC10690467
